Paper: PMC13508081
Gene lists read by software from the paper's tables and supplementary files (Rummagene). Names were converted to human gene symbols, whatever the organism studied; row order is not kept.

Column: au6c00851_si_001.xlsx-Sheet1-SubType
Genes (130): GPR161 GPR158 MRGPRX1 CXCR3 LPAR1 GPR61 CCR3 PTGER1 SSTR4 ADGRG3 BRS3 GPER1 MRGPRX2 PTH2 ACKR3 GPR183 GPR174 S1PR5 GPR84 RXFP3 CNR1 OXT EDNRA ADGRG4 GIP GPR156 GPR179 TAC1 OPRK1 S1PR1 GPR52 CCR7 VIPR2 BHLHE22 P2RY4 GPR6 RXFP4 GPR34 P2RY14 GPR119 GPR65 GPR12 CNR2 GPR139 PCLAF GPR68 CCR5 OPRD1 GPR21 TAS2R14 GPR55 SMO BDKRB2 GPR4 PTGER4 GPR15 MRGPRD OR51E2 FZD5 NMUR1 PLOD1 P2RY1 CX3CR1 CCR1 XCR1 GPR20 P2RY10 ADGRG1 NPFFR1 VIPR1 ADGRD1 S1PR2 GPR35 GPR88 TAAR1 CCR9 EDNRB GPR101 TAS2R46 CXCR2 MRGPRX4 ACKR1 CXCR1 MAB21L3 LTB4R FZD6 TAS2R16 ADGRL3 RXFP1 NAT8 P2RY2 ADGRG2 LGALS1 DIO2 FZD7 SSTR5 TRH GPRC5D ADGRE5 NMUR2 CCR6 PTGER3 QRFP P2RY12 BRD2 CRHR2 GHRH CCR2 AGTR2 CXCR4 TUBB4B NPFFR2 GPR3 HCAR3 NTS CRHR1 MC5R S1PR3 MC3R OPN1SW RLN2 GPR132 FZD4 FZD3 CCR8 ADGRF1 ADGRG5 FZD1 LGR4 NPY4R

Column: au6c00851_si_005.xlsx-Assignments-Sub-type
Genes (31): GPR35 GPR156 GPR84 GPR15 GPR88 GPR3 MRGPRX1 GPR183 GPR52 GPR161 GPR101 GPR174 MRGPRX4 MRGPRX2 GPR21 GPR34 GPR132 GPR20 GPR4 GPR61 GPRC5D GPR179 GPR68 GPR6 GPR158 GPR65 GPER1 LGR4 GPR12 GPR139 MRGPRD
